Paper: PMC11062505
Gene lists read by software from the paper's tables and supplementary files (Rummagene). Names were converted to human gene symbols, whatever the organism studied; row order is not kept.

Column: research.0363.f1.docx-0-Gene_Symbol
Genes (27): ABCG1 ACSL1 FDPS HMGCS1 ABCA1 SLC27A4 HMGCR SCD GPAM NPC1L1 FABP1 NPC1 ARG1 IL6 NPC2 IL10 COL1A1 ACOX1 FASN ELOVL6 CD36 FABP2 CPT2 APOB MTTP CD163 DGAT2
